Paper: PMC12320697
Source: Rummagene, which extracts columns of genes from supplementary tables. Genes are given as human symbols even where the study used another organism, and not in the table's order.

Column: ijmsv22p3191.nxml-Table_3-Related_Gene
Genes (25): ACOT7, ACSM2A, ANLN, APOC1, CCT6A, DDX56, E2F6, HDAC1, HOMER1, HSD17B6, KLHL7, MALSU1, NDC1, NUP42, OSBPL3, RAD51D, RAN, RBM19, RBP4, RNF34, SEC61G, SLC27A5, TIMCC, TRIM10, WDR77
